Paper: PMC6584587
Gene lists read by software from the paper's tables and supplementary files (Rummagene). Names were converted to human gene symbols, whatever the organism studied; row order is not kept.

Column: 41598_2019_Article_45129.nxml--DEG
Caption: The 401 targets identified in this study (172 and **3**)  List of launched drugs targeting DEGs associated with viral host response and Alzheimer’s Disease or Parkinson’s DiseaseVDRTYMPTUBB6TOP1MTRARAPSMB10PDK3IL4RIL23AIL17RAIFNGR2HCKFGREPHB6CSF3RCD52CD3DBCRALOX5
Genes (19): SQSTM1, PLEKHM1, ACTN4, RAB29, RAB3D, GAB2, ZNF626, RAB11FIP4, SIPA1L2, MRPL58, MX2, VRK1, ADRM1, GRN, HNMT, STAP1, SESN3, CLMN, IER2

Column: 41598_2019_Article_45129.nxml--Target
Genes (19): VDR, IL17RA, FGR, RARA, TOP1MT, EPHB6, CD52, ALOX5, CD3D, IL23A, TUBB6, CSF3R, IFNGR2, IL4R, PDK3, TYMP, PSMB10, BCR, HCK
